Paper: PMC13724702
Gene lists read by software from the paper's tables and supplementary files (Rummagene). Names were converted to human gene symbols, whatever the organism studied; row order is not kept.

Column: 41392_2026_3017_MOESM8_ESM.xlsx-blood_nk_subset_deg-Unnamed_7
Genes (303): ABHD17A, ABI3, ABL1, ABLIM1, ADAMTS17, ADD3, ADGRG1, ADRB2, AGTRAP, AKR1C3, ALOX5AP, ANXA1, ANXA2, ANXA4, APMAP, AREG, ARHGAP25, ARHGEF3, ARID5B, ARL15, ARL4C, ARL6IP5, ARPC2, ASCL2, ATP8B4, BACH2, BATF, BCL2, BNC2, BORCS5, C1orf21, CAPG, CAPN12, CARD16, CASK, CAST, CCL3, CCL4, CCL4L2, CCL5, CD2, CD226, CD247, CD38, CD3E, CD44, CD55, CD69, CD74, CD99, CEP78, CHST2, CLDND1, CLEC2D, CLIC3, CMC1, CNN2, COLQ, COTL1, CPQ, CST7, CTSC, CTSD, CX3CR1, CXCR3, CXCR4, DBI, DENND3, DHRS7, DNAJB1, DSTN, DTHD1, DUSP1, DUSP16, DUSP2, EFHD2, EIF4G3, ELL2, EML4, EMP3, EPHA4, EZR, FAM177A1, FAM3C, FAM53B, FCGR3A, FCRL3, FCRL6, FGFBP2, FLNA, FNDC3B, FOS, FOSB, GATA3, GBP2, GFOD1, GIMAP7, GK5, GNAQ, GNG2, GNLY, GNPTAB, GOLM1, GPR183, GSAP, GTF3C1, GZMA, GZMB, GZMH, GZMK, GZMM, HAVCR2, HDAC4, HIP1, HIPK2, HLA-DRA, HLA-DRB1, HOPX, HSP90AB1, HSPA1A, HSPA1B, HSPD1, HVCN1, IFI27L2, IFITM3, IGF2R, IGFBP7, IL12RB2, IL18R1, IL2RG, IL7R, INPP4B, ITGAL, ITGAM, ITGAX, ITGB2, ITGB7, JAZF1, JUN, KLRC1, KLRC2, KLRF1, LAIR2, LBH, LDB2, LEPROTL1, LGALS1, LINGO2, LITAF, LTB, LYST, MAF, MAFF, MAML2, MAN1A1, MAP3K8, MCUB, MEF2C, MGAT4A, MGAT5, MLC1, MSN, MT2A, MTSS1, MYBL1, MYO1F, MYO1G, MYOM2, NCAM1, NFAT5, NFATC2, NFATC3, NFKB1, NFKBIA, NHERF1, NIBAN1, NKG7, NME2, NMUR1, NOP53, OXNAD1, P2RY8, PABPC1, PARP15, PATJ, PDCD4, PDE3B, PDE4B, PDE7A, PHACTR2, PHLDA1, PIK3R5, PITPNM2, PLAAT4, PLCG2, PLEK, PLEKHA1, PLEKHF1, PPM1L, PPP1R15A, PPP1R18, PPP2R5C, PPP3CC, PRDM1, PRF1, PRMT9, PRR5L, PRSS23, PSAP, PTGDS, PTPN12, PTPN6, PTPRA, PTPRJ, PXN, PYHIN1, RAB29, RALGAPA1, RAMP1, RANBP2, RAP1GAP2, RAPGEF1, RASA3, RASSF4, RGS1, RGS3, RIPOR2, RPL22L1, RUNX2, S100A11, S100A4, S100A6, S1PR5, SASH3, SCP2, SELL, SELPLG, SERPINB1, SERPINB9, SETBP1, SH2D1B, SH2D2A, SIK3, SKIL, SLA, SLAMF7, SLC12A6, SLC15A4, SMAP2, SNX9, SOCS1, SORL1, SP140, SPN, SPON2, SPTSSB, SRPK2, SSBP3, ST6GAL1, STARD4, STAT1, STAT5B, STK17A, STK38, STRBP, SYNE1, SYNE2, SYNGR1, SYTL1, TBX21, TBXAS1, TC2N, TCF7, TESPA1, TFDP2, TGFBR3, TIPARP, TMEM117, TMEM123, TMEM14B, TMEM184C, TNFAIP3, TNFRSF18, TNFRSF1A, TNFRSF1B, TNFRSF9, TRIM22, TSC22D3, TSPAN14, TTC38, TTC39C, UBE2F, USP24, VCL, WDR1, XCL1, XCL2, YPEL5, ZEB1, ZEB2, ZFP36, ZFP36L2, ZNF331
